Paper: PMC10189915
Source: Rummagene, which extracts columns of genes from supplementary tables. Genes are given as human symbols even where the study used another organism, and not in the table's order.

Column: 40164_2023_411_MOESM1_ESM.docx-2-Gene_target
Caption: obtained from sixteen patients with newly diagnosed AML (characteristics provided in the Supplemental Table **1**)  Supplementary Material 1. Clinical information and primer sequences
Genes (7): ACTB FTL GCLC GCLM GPX4 HMOX1 SLC7A11

Column: 40164_2023_411_MOESM3_ESM.xlsx-Sheet1-Supplemental_Table_5_The_information_of_70_candidate_genes; 40164_2023_411_MOESM3_ESM.xlsx-Sheet1-Unnamed_1
Caption: a list of NRF2 target genes, we initially utilized several ChIP-Seq profiling datasets (ENCSR707IUN_1, GSM2**3**)  Supplementary Material 3. The information of 70 candidate genes
Genes (70): ACVR1 ADRM1 AKR1C2 ATP5MC1 BEND6 BFSP1 BLVRB CEP20 COA1 COA6 CSTB CTSD DAD1 DST DUSP1 EIF1B EMG1 EPHX1 F3 FAH FAM219A FTH1 FTL GABARAPL1 GCLC GCLM GHITM GPD2 GPX4 GSR HGD HINT1 HMOX1 HPD IER3IP1 IKBKG ITFG1 KYNU LRRC75A ME1 METTL27 MFSD11 MGST1 NDUFAF4 NINJ2 NLN NOL3 NQO1 OSGIN1 PANX2 PC PIR PLCXD2 POLR2E PRDX1 PTPRH RAB5IF SERPINE2 SH3BP4 SLC48A1 SLC7A11 SLC7A5 SMIM29 SPDYA SQSTM1 TALDO1 TXN TXNRD1 UNKL ZBTB20
